Source: Rummagene, which extracts columns of genes from supplementary tables. Genes are given as human symbols even where the study used another organism, and not in the table's order.

Genes (20): CHEK2 BRCA2 ADCY3 ESR1 STAT3 PES1 XRCC5 ADSL JUND PPP2R1B XRCC6 EP300 CDKN2A RNASEH2A CCND1 PSAT1 HDGF SEPTIN9 EXO1 MYC
Column: main.nxml--Key_gene; main.nxml--Gene; mmc6.xlsx-Sheet1-Supplementary_Table_6_Differential_expression_of_top_20_ranked-order_genes_in_breast_cancer
Caption: functions in breast cancer through text mining of published articles and integrating disease databases (**Table 2**)  In Silico Validation for the top 20 ranked genes for breast cancerCCND1CDKN2AMYCESR1XRCC5CHEK2XRCC6EXO1RNASEH2ABRCA2ADSLPPP2R1BJUNDPES1PSAT1ADCY3SEPT9STAT3HDGFEP300

Genes (269): ST6GALNAC3 BRD1 MVB12B TNS1 NLGN1 ABRAXAS1 ATP6V0A1 OR52I2 CAVIN1 CDKAL1 TNNI2 POLR3C FIBP RAB3C ZNF704 TNNT3 TOX3 PITPNB CCDC117 CRLF3 PES1 ST13 SPDYC CHEK2 SETBP1 PLEKHH3 EP300 EIF4EBP1 ZNF404 LRRC56 HELQ TTC28 EXO1 XBP1 TGFBR2 MGAT3 RTKN2 SSBP4 WNK4 SLC41A2 EIF1AD ATG10 SNX32 DLX2 TOB2 ATP13A1 MRPS30 PIP4K2A SART1 CBX8 FTO PEX14 SPAG6 MRPS18C LTO1 NTN4 STPG2 RASA2 CCDC85B ZNF155 METTL25B RPS23 BBS2 HDGF XRCC5 TERT MAP3K1 SYT8 LYPD5 EXT1 SUB1 ABCB1 ADAM29 STAT3 TPCN2 MRPL23 TNRC6B STXBP4 BMI1 TCF7L2 RNASEH2A OTUD7B OVOL1 GABPB1 HIP1 LRRD1 PSMD6 HCN1 ISYNA1 CDKN2A HNF4G EBF1 ZNF365 AP5B1 RUMY2 SEPTIN9 NCOA1 ESR1 ADAM33 ADAP2 LRRC25 TTLL1 MUS81 HSCB IBTK KRTAP5-1 GSG1L FDXACB1 HOOK2 C3orf49 ISG20L2 ARHGEF5 PTHLH NF1 CTSW EXTL3 NACC1 SKIDA1 TIGIT AP4B1 TAOK1 FKBP8 LRMDA IER2 NUDT17 HUNK EFEMP2 CCND1 PDE4D ATXN7 SIRT5 XPNPEP3 MYEOV NEK10 PSAT1 KREMEN1 COMMD3-BMI1 SMO MORC1 XRCC6 NAGLU TACC2 ZNF101 TBX3 CELF4 ZNF221 MAST1 AKAP6 ARHGEF10 CALR SURF1 NTRK1 DNAJC27 SLC4A7 TNPO2 NSD3 CCDC170 CRYAB CD160 TENT5A MRTFA RNF115 CHST9 CUX1 RNF135 CFL1 SGSM3 ZCCHC24 PPP2R1B MAGI3 TET2 CCDC88C CRABP2 TUBG2 GLRA3 RIN3 ZBTB38 FBXW8 THOC7 PRCC GANAB DNAJC1 ZMIZ1 ELL DFFA MIER3 PARD3B ASB18 COX11 RNF215 ZC3H7B BANF1 ALG9 ZNF398 FBXL13 SYNE1 KCNN4 CCR10 CCDC91 RAD51B MBIP NREP BCL2L15 JUND NIPSNAP1 PAX9 FGFR2 AKAP9 NFIX RANBP9 RETREG3 TOM1L1 ZNRF3 CRACD ASCC2 CRISPLD1 MTMR3 JUNB PTPN22 ADCY3 KCNMB4 MTMR11 CNTNAP1 EBF2 RAB5C SLC23A2 PPA2 TARM1 SLC25A22 AHRR KRIT1 RNASEH2C ATE1 NOL7 ITPR1 SETD9 ATAD5 PDCD6 ANXA13 FGF10 LSP1 HSPB2 ADSL MLLT10 SV2A DCLRE1B ZNF45 FOSL1 TRMT1 EMID1 MTMR9 KLHDC7A CYP51A1 MTHFD1L BRCA2 KLF4 GATAD2A PTGES3 EGR2 FOXP1 KAT5 NAB2 CRLF1 POLR2B CDKN2B MYC RPLP2 SLC6A18 CDYL2
Column: mmc3.xlsx-Sheet1-Supplementary_Table_3_Degree_centrality_of_gene_nodes_in_the_SNP-gene_bipartite_for_breast_cancer
Caption: Supplementary data 3

Paper: PMC7585874
